Gene lists read by software from the paper's tables and supplementary files (Rummagene). Names were converted to human gene symbols, whatever the organism studied; row order is not kept.

Genes (10): ACOD1, CNTF, DDX60, GINS1, IFI6, IL4I1, MCM10, MX1, NCAPG2, TGM4
Column: v1.xml-Table_2-BottleNeck

Genes (10): ACOD1, CNTF, DDX60, FGF13, GINS1, IFI6, IL4I1, MCM10, MX1, PLAC8
Column: v1.xml-Table_2-Degree

Genes (10): ACOD1, DDX60, GINS1, IFI6, IL4I1, MCM10, MX1, NCAPG2, PLAC8, TGM4
Column: v1.xml-Table_2-Closeness; v1.xml-Table_2-EPC

Genes (10): ACOD1, CNTF, DDX60, FGF13, IFI6, IL4I1, MCM10, MX1, PLAC8, TGM4
Column: v1.xml-Table_2-DMNC

Genes (16): CAT, CYP26B1, FASN, GPX1, GREM2, HMOX1, IL10, IL4I1, IL6, NOS2, SCD, SOD1, SREBF1, TGM4, TNF, WNT11
Column: mmc2.docx-4-Genes

Genes (33): ACOD1, ATP6V0A4, AVPR1B, CAPG, CFAP91, CNTF, CWH43, DCDC2, DCLK2, DDX60, EFCAB11, FGF13, GINS1, GLRX, IFI6, LAPTM4B, MCM10, MX1, NOS2, POLN, RBPJL, RGS16, SFTPA2, SLC1A6, SLC6A14, SLC7A11, SLC9A2, TGM4, TMOD2, TNFRSF13B, TRPM6, UPP1, ZFYVE28
Column: mmc7.xlsx-metabolites_and_DE_genes-Gene

Paper: PMC13634741
